Gene lists read by software from the paper's tables and supplementary files (Rummagene). Names were converted to human gene symbols, whatever the organism studied; row order is not kept.

Genes (8): SLC6A4 CNTNAP2 OXTR MTHFR GABRB3 COMT RELN VDR
Column: 41398_2022_Article_2009.nxml--Genes
Caption: on RELN and MTHFR, and one each was on CNTNAP2, COMT, GABRB3, OXTR, SLC25A12, SLC6A**4**  Results and assessment of cumulative evidence associations (on random effects model) of genetic variants with risk of ASDCNTNAP2FixedAllelicRandomCOMTGABRB3MTHFROXTRRELNSLC6A4VDR

Paper: PMC9200752
